Source: Rummagene, which extracts columns of genes from supplementary tables. Genes are given as human symbols even where the study used another organism, and not in the table's order.

Genes (21): APEX1, ATAD5, BLM, CENPN, FEN1, LIG1, MLH1, MSH2, MSH6, NUP155, PIF1, PMS1, RMI1, RNASEH2A, RNASEH2B, RNASEH2C, TIMELESS, TIPIN, TOP3A, WRNIP1, XPC
Column: 1853.nxml--Human_ortholog_s
Caption: two screens, we validated 35 genes whose deletion results in elevated spontaneous direct-repeat recombination (**Table 3**)  Validated hyper-recombination genes from the patch assay and pinning assay screensH2ANUP155LIG1MSH6CENPNRNASEH2BXPCTCEA1, TCEA2, TCEA3UBE2A, UBE2BPIF1HSF1, HSF2, HSF4, HSF5GPX1, GPX2, GPX3, GPX4, GPX5, GPX6, GPX7FEN1APE1RNASEH2CTOP3APRDX1, PRDX2, PRDX3, PRDX4TIPINMLH1BLMRNASEH2APMS1WRNIP1TIMELESSMSH2ATAD5RMI1ATP6VOC

Paper: PMC7263696
